Gene lists read by software from the paper's tables and supplementary files (Rummagene). Names were converted to human gene symbols, whatever the organism studied; row order is not kept.

Genes (8): ADCY8 FTO GSN IL1B IL6R LDLR LEP NAMPT
Column: fphys-12-703370.nxml--Unnamed_4

Paper: PMC8631400
